Source: Rummagene, which extracts columns of genes from supplementary tables. Genes are given as human symbols even where the study used another organism, and not in the table's order.

Genes (24): ATP5ME CPLX1 CTBP1 DGKQ FAM53A FGFR3 FGFRL1 GAK IDUA LETM1 MAEA MYL5 NKX1-1 PCGF3 PDE6B RNF212 SLBP SLC26A1 SLC49A3 SPON2 TACC3 TMEM129 TMEM175 UVSSA
Column: EDR2011-498460.nxml--Symbol
Caption: CNV region found in the present study and its flanking region contained 34 genes (**Table 1**)  Putative genes located within 1.3-Mb region in 4p16.3 subtelomerePDE6BATP5IMYL5MFSD7PCGF3LOC100128084LOC100129917CPLX1GAKTMEM175DGKQSLC26A1IDUAFGFRL1LOC100132787RNF212LOC100133135FLJ35816LOC100131106SPON2LOC100130872CTBP1C4orf42MAEAKIAA1530CRIPAKNKX1-1LOC100133199FAM53ASLBPTMEM129TACC3FGFR3LETM1

Paper: PMC3132460
